Source: Rummagene, which extracts columns of genes from supplementary tables. Genes are given as human symbols even where the study used another organism, and not in the table's order.

Genes (1766): HPR, CFHR3, DEFB125, SCN1A, FOXE3, TFF1, GINS4, FCRL5, PITX1, SNTG2, CDK15, TOP2A, SPRED3, TFAP2A, IFNA21, KLK6, LCT, SIRPB1, BCL2L10, SLC5A4, MROH9, HELLS, STEAP1B, KRT4, TTPA, C1QTNF7, UBE2T, NRK, POM121L2, KCNT2, DNAJC22, IL20, LRRC36, CA1, HOXD12, RPL3L, HSPB6, PADI4, AKAP14, SKA1, PATE2, SYCN, SIGLEC6, SPHKAP, TRIM67, SNCA, PDIA2, GLRA3, GARIN1B, CA5A, SYNDIG1L, SCN11A, REC114, TM4SF5, CMTM2, FXYD1, ACMSD, DMP1, GUCA2A, SCG5, EN2, SYT2, THPO, MND1, CHAT, HAVCR1, RFX4, GALNT14, FRMPD3, KIF20A, SYNGR3, FRMD3, HNF1A, CLEC1A, PCDH8, ANKRD1, RGS22, POM121L12, TEX11, STXBP5L, GAL, COLGALT2, CRISP2, HOXA4, SIGLEC11, PIP5K1B, GPR78, SLC22A12, GTSE1, TULP1, FFAR4, TRPM1, UNC93A, ARHGAP6, ZPLD1, GUCY2F, WNT6, CLDN14, ROBO2, KRT71, KIF2C, SSTR5, TMEM145, DLX6, SFTPC, TBC1D28, LEMD1, KIF15, CNGB3, PPP1R27, MYEOV, AGTR1, TTC16, HMCN2, SLC14A1, PGLYRP4, ENPP6, ALPK2, NCKAP5, ZNF280A, SH2D1B, WIF1, PTPN5, HOXA10, SLC22A8, TDRD5, RETN, MNX1, COL7A1, BEND2, KCNG2, ENDOU, SLC5A7, AHSG, BPIFA2, UNC5CL, ETNPPL, FAM170B, TPRG1, KRT16, AGBL1, C14orf39, SYT6, GLYATL1, TTLL11, KANK3, LGI2, JSRP1, FGFBP2, VWC2, HMMR, TINCR, ENTREP1, APOA5, CELA2B, TCN1, C14orf180, NPY2R, KIF5A, BTNL3, CACNG6, TTBK1, SLCO1A2, CAMK2N2, ANGPTL1, ADAMTS18, TNR, MYH6, QRFPR, LYPD1, TMEM171, IGFL1, STX11, CDKN3, RFPL3, NHLH2, MAST1, KRTAP13-1, NMUR2, PRR32, PREX2, RGS17, KRT75, CRYBA2, SRSF12, ERICH3, CCDC169, CNTNAP4, CD19, ACY3, CORO2B, SEMA5A, MKI67, ZNF423, PLK1, IGLL5, PLA2G1B, ELL3, AFF3, PPP2R2C, PLA2G4F, SRL, PDCL2, SPINT3, SMR3A, SLC15A1, DNAJC12, FCRL4, CA9, RANBP3L, CSF3, ADH1B, PNCK, GPC2, MYZAP, PRDM13, JAKMIP3, TRPA1, AKR7A3, RBBP8NL, PAX7, LKAAEAR1, SBSN, TFR2, SGCG, CYP1A2, ENTREP2, TBR1, SOX17, KCNMB2, PBK, TSACC, CELF5, PGLYRP1, TAL1, GJB6, C1orf87, IFNB1, NUP210L, KREMEN2, DLX1, MMP1, NMU, GRID2, COL4A6, ADM2, KCNA4, OTC, SLCO1B3, SLC30A10, SOX5, HOXB9, CALML6, AKR1B10, SOX7, SIGLEC5, SERPINB2, LGSN, GFRA2, KIF11, GSTA3, OLAH, SBSPON, SLC7A10, SPP2, CEACAM7, GBX2, GYPB, CENPK, NKX6-1, SPRR1A, RRM2, LIMS2, FREM3, ITPKA, ACADL, SERPINA2, BARX1, GYPE, CHRNA5, FHL1, TMPRSS11E, ASB15, MAGEC2, PEBP4, MGAM, JPH2, GALR2, ADAMTS14, RNF183, MYBL2, CYP24A1, ST8SIA2, CCL25, SH3GL3, LDB3, DLX2, KLHDC8A, CNGB1, PPEF1, UTS2R, CD5L, TUBA4B, DLGAP5, AMER2, IGSF9, COL24A1, HAS1, AVPR2, CYP26A1, RP1, FUT2, PPP3R2, RBM46, GH1, FAM131C, BPIFB4, HAPLN2, DPEP1, SEMA6D, TMEM151B, CLDN18, SAPCD2, TBX15, IQGAP3, UMOD, NCAN, MCHR1, CFP, GNB3, AKAP4, MYADML2, PTPRT, FABP7, KLHL41, TMEM100, PROK2, LCN6, CCR8, ABCA4, BIRC5, PDYN, EXO1, ODAD2, GRAPL, ANGPTL3, LHX9, CASKIN1, ITIH6, TTK, RNASE11, ESCO2, RGS6, CD101, AJAP1, ADCY8, SPINK4, LRRC74BNL, BFSP2, RHBDL2, TGFBR3, LMOD2, SCN4B, CCIN, MASP1, OR5L2, DES, DCSTAMP, BUB1, UMODL1, KIAA0408, KIF26A, ART1, CSTL1, AVPR1B, HSD17B1, ACSM5, TRAPPC3L, DYDC1, PRSS33, LRRC19, IL17A, ZDHHC19, SLC38A11, LRRTM4, VIT, GAPDHS, IBSP, PKLR, GALNT13, PRB3, DUSP26, DGKI, RSPO2, HGFAC, NT5C1A, OR5P3, DPEP2, FAM216B, DEFB118, SPRR3, ZYG11A, NIM1K, ISM2, SHISA8, WFDC12, FKBP2, PGR, NGB, TEKT5, TPPP2, AGTR2, CHRND, TAF7L, ABCG2, TMEM156, RNF182, MYOCD, PPP1R14D, OR2F2, SEL1L2, EME1, SYNGR4, PITX2, ATP10B, FGF14, FAM124B, CLEC12B, CENPE, CXCR1, DAZL, PSKH2, ADRB1, TAS2R7, HOXD13, TMPRSS4, BPIFB2, ITGA11, COMP, CR2, GOLGA7B, CDK5R2, CA4, GREM1, GAL3ST2, MEFV, DNAH10, PKD1L2, NCR1, HBZ, FBXO40, TAF1L, NKD1, CCL16, COL10A1, P4HA3, PKNOX2, CARD14, SSTR1, RTKN2, NEK2, BUB1B, SLC22A6, GRM3, RHCG, PEG3, ERBB4, DAO, HOXD11, IGLON5, GRM4, CWH43, PLXNB3, ACSM2A, MEGF10, OR10H1, HORMAD1, CHRNG, LHX8, MYBPC1, PSAPL1, BPIFC, MAS1L, DACH1, ATP4B, ARHGEF39, KCNQ5, LRRC2, BTBD16, GNG13, TRIM63, MYPN, DNAH12, IL31RA, F2, CCDC185, NALF2, ADAM32, CBLC, GLP2R, GCGR, REEP1, BMP15, TGM4, KCNA5, NXNL1, TRIML1, BMPER, REG4, DAOA, PCDH10, ZC3H11D, IL1RAPL2, IL22RA2, CLDN19, MESP1, PLA2G2F, CDCA5, COL9A1, POU1F1, ACTN2, SGK2, FGFR4, B3GNT3, CELF3, CDC45, IGSF1, ZNF385B, ETV4, MIOX, EXD1, PTHLH, AQP10, CLDN6, SLITRK2, GPR37, RPS10, PLEKHN1, TUBB2B, LPO, MAGEA8, STOML3, CDH19, RSPH4A, SCUBE1, CDCA3, LRRC3B, FRMD5, SPINK2, GUCA2B, SIX1, RETNLB, TOX3, GPX2, MAPK10, MAGEA12, SNTN, SCARA5, CHRM4, CIMIP6, KCNB1, LINGO1, KRT3, SRPK3, RASGRF1, TRIM58, PSAT1, ECSCR, GKN2, GREB1L, VPREB3, PCDH11X, PF4, IL19, DNASE1L3, GABRQ, MOGAT1, PCDH15, SPRR1B, CDX2, AFF2, KCNC2, UTF1, ZIC5, CAPSL, KCNA10, TUBB1, LGI3, PRKAG3, ESPL1, ERVV-1, FANCG, CRABP2, NCR2, FCRL2, C1QTNF2, RIMS4, CATSPERB, TMEM139, INSC, ELAVL2, LMAN1L, KRT72, FRMPD4, ANGPTL7, PCOLCE2, ABCC2, INMT, DNAI1, C12orf56, NKX6-2, CKAP2L, FSIP2, IGF2BP3, FOXB1, APELA, GCNT3, MMP13, RLN3, PRKACG, SIX2, GYPA, PCSK9, CASQ2, SMTNL2, POU4F1, GTSF1L, CFHR4, UGT2B28, EDDM3A, CPB2, LHFPL3, CELSR3, CLC, SLC31A2, KIR2DL3, HCAR1, GPC5, UPK3A, ABCA8, PPP1R17, SHCBP1, EEF1A2, ACR, COX6B2, TLX1, CFAP210, C6orf15, LHX2, NOX5, HBM, SLC7A11, KCTD16, RECQL4, BLACAT1, GABRA5, HRG, SLC17A8, SLC30A2, LYZL4, SUN3, GPT2, CENPI, HS6ST2, SLC8A3, OR51E1, OGDHL, OR11A1, CPEB1, MAGEA6, C1orf105, NECAB1, PDZD2, SPC25, CHRNA2, ANKRD18B, GALNT16, HSPB2, MMP8, SPINK1, FSD1, CDO1, CRH, GIP, ASPNAT, GLB1L3, HEMGN, DSG4, STAC, KIF26B, CENPA, OR2B6, CCDC177, PHYHIPL, NPW, TRHDE, OR1J4, SPTSSB, CYP7A1, NETO1, MAMDC2, CCNA2, KIR2DL1, SLC27A6, EDN3, SRMS, HTR3C, CYP2A13, LCN10, PTPRH, MAD2L1, SLC16A8, DDIT4L, RPH3A, HNF4G, ABCA9, NKX3-2, SH2D4B, TUBB3, KCNQ2, NRG3, SMIM24, ADAM12, DNAI2, MAGEA10, KCNK12, SEMA3G, CIMAP1C, MYH7, TPX2, KL, CLEC4M, POU3F2, MAG, TMEM232, TRIM31, FUT6, CYP27C1, PLAC1, IL36R, GCKR, LMNTD1, SLC5A9, DOK5, MUSK, SCN10A, STARD9, F11, C9orf57, MYOZ3, VWDE, MS4A8, ADRB2, ASPA, C12orf42, ACSBG1, SP8, SLC6A13, PRSS3, BOLL, CNTFR, CAPN11, KCNK3, CNTNAP3, KIF23, HOXA13, EFHB, TNS4, LSMEM2, SCGB1A1, ONECUT2, FGF6, TEX101, FSHR, NKAIN1, ATP6V1C2, TCEAL2, NDP, FRMPD1, CCDC81, CYP1A1, CENPF, PPP4R4, IL13, CLSPN, SYN2, SALL1, IL1A, PCDH9, INSL3, IQSEC3, COL6A6, DPYSL5, CST5, VEPH1, SOHLH1, PRDM12, LCTL, TEK, RBPJL, CDH13, PLA2G3, FIGLA, CFAP107, COCH, CALCB, WFDC1, KCNMB3, SHC3, SLC12A1, PNMA3, MYOC, CILP2, DEPDC1B, MCEMP1, AGRP, CYP4A11, NAT16, CDCA2, CCDC54, FANCD2OS, GDNF, MYBPH, ANKRD33B, CPNE7, ANO2, IL17C, GREB1, CTRB2, PKMYT1, ATP1A2, ABCB4, TTYH1, DMRTA2, DLL3, ORC1, IL36G, CDHR2, TMEM59L, TEKT3, HPCA, MTNR1A, MIXL1, HOXC8, MYOM2, CST4, ACRV1, CCL1, SLC28A1, STRIP2, ACKR4, E2F8, L1TD1, TTLL10, OIP5, POLQ, ANO7, CABP5, KHDC1L, BTNL9, P2RX6, DTHD1, TMC2, DQX1, KIF18B, GP9, PCSK1, CDT1, RHBDL1, APOA1, TFF2, RXFP2, SSMEM1, CNGA4, SERPINA9, CACNG5, SOHLH2, CRTAC1, FAM13C, EDNRB, ASPG, INSL4, PI16, AUNIP, OXT, CYP27B1, PTGFR, CCL23, RBM24, HOXC6, DCDC2B, BMX, DPP6, SIRPD, FAM107A, FERMT1, ANLN, TRPC3, SFTA3, B3GNT4, UNC45B, DEPDC1, CA7, IL37, SMC1B, CNTN6, RAB26, GFAP, ERVFRD-1, CCDC60, OXGR1, KLF17, PRR9, CDC20, CRABP1, ELAVL4, TNXB, GRID1, PRRG3, PDX1, TTC29, RADIL, SELE, DRC5, NPC1L1, FCGR3B, PHACTR1, RSPH6A, IL5RA, NMRK2, SYNPR, CALML3, DCST1, AGMAT, ODAM, BRIP1, UHRF1, ANKRD34C, KCP, INA, RS1, KCNU1, PMP2, NR5A1, ART4, DMBX1, GIPC2, NPAP1, ARC, OR10A3, ONECUT1, TTLL7, CCDC63, DNAH14, NCAPG, SLC29A4, HPSE2, PRKCG, ADARB2, SLCO6A1, MC5R, MIA, CCNB2, KIF14, MYO3B, SERPINB4, MUC13, GRIA1, PLCXD3, SPMAP2, ADCYAP1R1, B4GALNT4, ACTL8, GDAP1L1, S1PR5, MYH16, MUC2, KIF4A, PRX, PDZRN4, DGKK, TINAG, CHRM2, BCL2L15, EFNA3, NECAB2, TFAP2D, CAV3, CMTM5, CGA, GPRIN1, CACNA1I, MAGEC3, CD300LG, AGER, SERPINB10, IGF2BP1, RDM1, IFNL1, GUCY2C, SYNPO2L, LMOD3, MS4A15, CLEC1B, SFRP5, BEAN1, TLX2, SYNC, ASPM, XAGE2, KRT1, GNG4, HHIP, C22orf15, BLM, GPA33, KRT6A, GATA5, MCM10, MDGA1, PADI3, YBX2, PACRG, SPATA19, ANKRD7, SH3GL2, FPR2, PLP1, C5orf46, LRRC71, PRLH, ALX3, P2RY6, EPCIP, NPY5R, DLX5, PRSS35, AADACL2, CMA1, DCST2, SIM1, ALDH3B2, ALOX15, SERPINA4, DNTT, KRT79, CFAP276, GPR17, ESPN, PDE1C, CTHRC1, GAP43, GRIN1, LIPI, GINS2, LIM2, KIRREL2, SIX4, GALR3, LPA, VWA3A, ORC6, TRIM15, CASP5, NRG1, AURKB, SPAG5, ANKUB1, KRT83, ANGPT1, FOXE1, KISS1R, BCHE, RGR, MAPK4, SULT4A1, ZACN, ANKRD29, NEIL3, ST6GALNAC3, BDNF, HPDL, KRT81, C5orf34, SIM2, ANKS4B, FAM163A, C11orf87, WNT7A, UGT2B15, TRPM8, NICN1, SEMA6A, AQP6, INSRR, ATP4A, DMRT1, KLK5, VGF, MESP2, KRT14, SPP1, RBP2, FOXH1, LOXHD1, C14orf132, ZIC2, KCNA7, RGS20, SLITRK3, DIRAS1, CDCA7, HOXC12, SCN7A, RAD54B, HMGA2, ENHO, GPBAR1, TRPV3, VIL1, MC4R, MCHR2, PRKG2, STIL, STYK1, PCYT1B, CSMD2, GSG1L, RNFT2, GPR19, IFNA5, GGTLC2, GPIHBP1, CLPS, IRX4, FOXD3, SLC24A2, PODNL1, EPHA10, FAM178B, SLIT3, FGL1, ABCB6, FCN3, GHR, AFP, CIMIP1, SYT7, TRIM71, ADTRP, CFC1, PYDC1, S100A7, ARG1, ACKR5, PRG3, B4GALNT1, C10orf90, EPB42, TNNC1, UPB1, KRTAP4-1, GJA3, CCBE1, SACK1B, NTRK3, RTBDN, MB, DEFB127, PRR30, GARIN4, SLCO1B1, GDF10, HES7, C20orf202, RNF151, SLC9A3, GCSAML, FILIP1, COL6A5, IGSF10, ADAMTS8, SOX11, SLC44A5, SUMO4, C1QL1, CBY3, MRGPRX2, MS4A2, SIAH3, HECW1, CACNA1E, NUF2, PLSCR2, RHOV, SNX22, COL22A1, IL36RN, SLC5A12, CHRNB4, PTPRN, FGF10, C8B, TMEFF2, VIPR1, GBA3, KIAA1549L, LILRA1, MELK, CCDC85A, CHRNA6, NTNG1, TMEM63C, HMGCLL1, CABP7, GFRA1, MAP7D2, MYH2, GPR87, VSX1, MOGAT2, NKAIN3, RCOR2, CNGA3, S100A12, TMCO5A, RSPO1, WFDC6, UPK3B, LYVE1, HTR3B, SLC6A17, OGN, OTX2, SERPINA12, CAMK2B, BARX2, DDX4, TMEM252, SLCO5A1, TUBB4A, KCNH8, USH1G, ANKRD30BL, CYP2F1, CCDC178, FDCSP, SLC35F4, GDF2, KIF1A, KIR3DL1, C17orf78, RGS9BP, RXRG, SLC19A3, NEGR1, NKPD1, ODF1, OR5J2, HSPB3, KCNE1, SLC10A2, ALOXE3, KNCN, WNK2, GPER1, UBE2C, POLE2, HMX2, TRIM9, GRIK4, MYL1, OTX1, COL17A1, CACNB4, FAT3, KIF6, C10orf67, ADAM18, EFCAB12, CCDC141, MYLK3, MS4A12, ADH1A, ERICH4, CRHBP, KLK3, FGF21, GABRA3, ECEL1, IQCF6, CNKSR2, C20orf144, PERM1, FOXA3, CD36, CDH17, HJURP, IHH, NGEF, UCN2, C6orf118, SRY, PRSS2, HBD, BRDT, STK31, KLHL10, PIWIL1, EPN3, ARTN, CATSPERD, GATA1, MMP17, EVX1, CCNE1, CDHR3, PCP4, LENEP, CPNE4, SLC23A3, EFNA2, DEFB132, DCC, SPMIP9, IVL, CLDN10, PLK5, EFCC1, MUC16, NXPH1, MMP3, OR2S2, PLG, SLC25A48, CARTPT, CYP17A1, ZBTB16, LY6K, APOBEC4, CPA1, HOXB13, ERCC6L, PIF1, FOLR3, TEX19, ZPBP, RAD54L, CT83, HYDIN, MGAT4C, BAIAP2L2, FANCB, TCF21, PTH1R, DMRTC2, TLL1, LHFPL5, VIP, PRG4, NEB, SEC14L3, TMEM74B, ITIH3, APCDD1L, CACNA1S, C8orf74, CHRNA9, CDC25A, EPHA8, HCN2, OR2L13, CYP4Z1, LHX5, WFDC3, FAM133A, SLC4A1, BTNL8, KRT20, TMEM212, MMP20, PRC1, FAM110D, GPR146, C8orf34, UBE2QL1, ITLN1, CDH10, ANKRD18A, CCK, EPS8L3, NDRG4, EPHX4, GAD1, DYDC2, DUSP9, HAND1, DKK2, RBP4, SLC26A3, SMCO3, CDX1, FETUB, KRT27, CST1, HOXA11, FGF20, C16orf78, SPOCK1, PRAME, GRHL3, GLYATL2, OMP, ADAMTS16, C11orf97, PADI1, ARSF, NCAPH, TAS2R38, TGM5, EYS, SMPX, XIRP2, NKX6-3, SOST, LRRC18, PAEP, GPM6A, SYT4, FOXL2, PHOSPHO1, CAMP, HSPA12B, ZPBP2, CACNG1, NXPH4, TROAP, ISL1, ANGPT4, DEFA4, DRC1, GK2, VWA3B, ADRA1D, PYCR1, SPAG4, IGFL2, C11orf86, PACSIN1, CCDC154, ANXA10, CDCA8, CHRNA4, IFNL2, INHBE, MMP11, CNGA1, GJB2, SLC18A3, CPA5, PTCRA, TLL2, ZBBX, TNFSF11, USP29, ALPP, ADGB, CGREF1, ZAR1, TGM1, SPMIP6, GFI1B, FUT9, KLB, GRIK2, F12, NXPH3, PPFIA4, SLC22A11, COL11A1, FEZ1, KIR2DS4, E2F7, HOXD4, PPBP, TICRR, CA3, DIO2, NR2E1, DYNLRB2, SHOX2, BEX1, PRR19, CRYGN, RASGEF1C, ZNF536, SULT1C4, FABP4, ADAMTSL3, TSHB, EZH2, TMEM174, FGF11, SPATS1, STXBP6, CDC6, KCNIP1, GSTM5, HTR1D, GINS1, C2CD4A, KRT6B, GABRA4, MEX3A, ZNF366, SPINK13, POU6F2, CLIC5, EMX1, PLCL1, OVOL1, FBN3, ONECUT3, MORN5, TPD52L3, GABRR3, AKR1D1, PLD5, WDR38, B3GNT6, NTRK2, ADAM2, NOXO1, AOC1, GCM1, CNFN, CAMK2A, IL33R, XRCC2, TRPC7, NOVA2, DDN, MMP10, CIMIP2A, FGF19, DEPDC7, USHBP1, NLRP11, HSF2BP, SALL3, NMBR, MAGEC1, OPRD1, SERPINB5, SLC6A4, KRT222, SPATA4, CXCL13, RIMS2, ACSS3, SLC39A5, OR5P2, P2RY4, PARPBP, ISL2, FAM111B, SLC2A5, CABYR, FGF5, C6, PGLYRP3, IGLL1, GNGT1, ITIH5, MME, FGB, SOSTDC1, RAB40A, ROPN1L, DNASE2B, CCL7, CXCR2, SCN2B, SKA3, MYH1, IL20RB, MYO7B, TBX10, CHRM1, SYT16, EPYC, TWIST1, INHA, NDC80, SLC7A13, KIF17, RXFP1, SALL4, ST6GALNAC5, BMP8A, FTCD, NMUR1, CHD1L, SACK1A, MGAT3, EYA4, LBP, G6PC2, KRT73, ARL14, CHEK1, RSPO4, SPC24, TMEM184A, APOBEC1, NLRP14, FLRT1, TCF24, MAP3K19, HHIPL2, NOX3, AHSP, NKAIN4, DNAH9, TSLP, P2RX2, WFIKKN2, RHBG, SRRM3, ADRA1A, SCN4A, SACK1F, ABCC11, CDC25C, FBXO43, PROC, ANP32D, TMPRSS11D, IL11, UNC13A, CEACAM8, RBMXL2, NKAPL, KCNJ10, HOXC10, IL17D, DSPP, CHST9, TMEM132C, OR2F1, SYT12, XDH, ALAS2, PKHD1L1, MAGEA1, DHH, FAM181A, ATP2A1, CUZD1, COLEC10, CST2, RGS13, HIGD1B, RD3, TAC3, KHDRBS2, FGF2, C9orf50, LY6D, MAP3K15, HOXC13, TRIM54, WDR62, CCDC150, GSC, TSHR, SLC7A9, MLC1, SIGLEC16, KRT78, RAB3B, MOGAT3, ALDH1A2, LIN7A, ATOH7, ACSM2B, SCN8A, MYCN, NXF3, IRX1, MS4A3, GLDC, BCAN, TEKT1, IL21, CASP12, RNF186, HMGCS2, STRA6, DNASE1L2, SERTM1, RASGRP4, MMP12, LRRN3, CLRN3, AADAC, CDKN2A, DCAF12L2, ARL9, DYNLT5, HTR3A, E2F2, TMCO2, NPR1, CALML5, ANKRD36C, GUCY1A2, KCND2, MYOZ2, SLC6A3, UCP1, C10orf53, FHL5, FAM187B, CKM, PROP1, KANK4, DRP2, PAX9, ABCA12, LCN12, PTCHD1, ASIC5, DMRT3, SYT15, TERT, NOS1, GLDN, DNA2, HOXC9, CREG2, WFDC5, SLC24A4, PTRH1, CEP55, SSTR4, ADAMTS20, SPTB, PZP, METTL21C, PNPLA5, HOXC11, PRIMA1, TNNT3, CCM2L, SLC46A2, KCNJ16, SRRM4, GPD1, SYT14, LHX1, FOXM1, STX1A, PRDM7, RASAL1, DERL3
Column: 12885_2026_16534_MOESM1_ESM.xlsx-Table_S1-ID

Paper: PMC13732848 (part 1 of 3)
